Paper: PMC6061489
Gene lists read by software from the paper's tables and supplementary files (Rummagene). Names were converted to human gene symbols, whatever the organism studied; row order is not kept.

Column: 259_2018_Article_4015.nxml--Patient_initials
Genes (5): DKK1 KL KNG1 PPP1CB THPO
